Paper: PMC3145134
Gene lists read by software from the paper's tables and supplementary files (Rummagene). Names were converted to human gene symbols, whatever the organism studied; row order is not kept.

Column: v1.xml-Table_1-Human_chemokine
Genes (42): CCL13, CXCL6, CXCL3, CCL14, CCL7, CCL25, CXCL9, CXCL11, XCL2, PF4, PPBP, CCL23, XCL1, CCL21, CCL8, CXCL12, CCL17, CCL18, CXCL1, CXCL10, CCL20, CCL26, CXCL2, CXCL16, CCL24, CCL5, CCL19, CCL27, CX3CL1, CXCL8, CCL28, CCL22, CXCL13, CXCL5, CCL4, CCL16, CCL15, CCL2, CCL3, CCL1, CXCL14, CCL11

Column: v1.xml-Table_1-Receptor_s
Genes (22): PF4, CCL7, CCL2, CCL5, CCL27, CXCL11, CCL28, CCL14, XCL1, CX3CL1, CCL13, CCL25, CCL23, CXCL5, CCL1, CCL17, CXCL14, CXCL10, CCL18, CCL11, CCL8, CXCL16

Column: v1.xml-Table_1-Expression
Genes (15): CCR6, CCR7, CCR1, CCR8, CXCR3, CX3CR1, CCR10, CXCR4, CXCR5, CCR2, CCR9, XCR1, CCR3, CXCR2, CXCR6
